Gene lists read by software from the paper's tables and supplementary files (Rummagene). Names were converted to human gene symbols, whatever the organism studied; row order is not kept.

Genes (14): ALKBH5, HNRNPC, IGF2BP1, IGF2BP2, IGF2BP3, METTL14, RBM15, VIRMA, WTAP, YTHDC2, YTHDF1, YTHDF2, YTHDF3, ZC3H13
Column: SYB2-16-1.nxml--Type
Caption: regulatory genes for decreasing prognostic markers. The 1000 LASSO regressions demonstrated four genes YTHDF2, KIAA1**4**  The results of LASSO analysis based on m6A regulatory genesYTHDF2IGF2BP3KIAA1429ALKBH5RBM15WTAPYTHDC2FTOYTHDF3YTHDC1HNRNPCZC3H13YTHDF1METTL14METTL3IGF2BP2IGF2BP1

Genes (5): ALDH2, CYP1A1, EPHX1, NQO1, TP53
Column: SYB2-16-1.nxml--Gene

Genes (17): ALKBH5, FTO, HNRNPC, IGF2BP1, IGF2BP2, IGF2BP3, METTL14, METTL3, RBM15, VIRMA, WTAP, YTHDC1, YTHDC2, YTHDF1, YTHDF2, YTHDF3, ZC3H13
Column: SYB2-16-1.nxml--Genes; SYB2-16-1-s005.xlsx-Sheet1-Supplementary_Table_2_The_univariate_COX_regression_analysis_of_different_m6A_regulatory_gene_expression_levels_and_patients_prognosis

Paper: PMC8849219
